Paper: PMC9485129
Gene lists read by software from the paper's tables and supplementary files (Rummagene). Names were converted to human gene symbols, whatever the organism studied; row order is not kept.

Column: 41467_2022_33182_MOESM4_ESM.xlsx-Fig4b_Layers2_umap_df_scGCO-Unnamed_0
Genes (307): A2M, ACACA, ADGRG1, AGR3, AGT, ALKBH7, ANTXR1, ANXA2, ANXA5, AP2S1, APOC1, APOD, ARF1, ARPC1B, ARPC5, ATOSA, ATP5F1E, ATP5MJ, AZGP1, B2M, BASP1, BCAP31, BLVRB, BZW1, C1QA, C3, C4A, CALD1, CANX, CCN1, CD24, CD44, CD46, CD59, CD74, CD9, CDH1, CERS2, CHCHD2, CILP, CLPTM1, COL10A1, COL11A1, COL12A1, COL1A1, COL1A2, COL3A1, COL5A1, COL5A2, COL6A1, COL6A2, COL6A3, COPA, COPB2, COX6B1, COX6C, COX7C, CPD, CSDE1, CST3, CST4, CTHRC1, CTNNA1, CTSD, CTSK, CTSL, CTTN, CXCL12, CYB5A, CYC1, DAZAP2, DCN, DDX5, DLGAP4, DPYSL3, DUSP14, EEF1A1, EEF1B2, EGLN2, EGR1, EIF1AX, EIF4G2, ELOC, ENAH, ENSA, EPCAM, ERBB2, EZR, F11R, FADS2, FAU, FKBP2, FN1, FNBP1L, FOS, FOXA1, FTL, FXYD3, GADD45GIP1, GET3, GGCT, GNAS, GOLM1, GPC3, GPR160, GPX1, GRINA, GSPT1, GSTO1, H2AJ, H3-3B, HERPUD1, HINT1, HLA-B, HLA-C, HLA-DRA, HLA-DRB1, HMGN1, HNRNPA2B1, HNRNPF, HNRNPK, HPN, HSP90AA1, HSP90B1, HSPD1, HSPE1, HTRA1, IDI1, IFI6, IFNGR1, IGFBP5, IGFBP7, IGLL5, ITGB1, ITM2B, JTB, KLF6, KRT19, KTN1, LAMP2, LDHA, LDHB, LEO1, LGALS3, LITAF, LMAN1, LOX, LPGAT1, LRRC26, LUM, LY6E, MAFB, MAL2, MCL1, MGP, MIEN1, MIF, MMP11, MMP14, MMP2, MOB1A, MRC2, MT2A, MUCL1, MYL12A, MZT2B, NACA, NAP1L1, NBPF14, NCKAP1, NCOA4, NDUFA10, NDUFS5, NFIA, NUFIP2, OAT, PALLD, PFDN5, PGK1, PLD3, PLK2, PMEPA1, POSTN, PPA1, PPDPF, PPIC, PPP1R1B, PRDX3, PRRX1, PRSS23, PTGES3, RAB11A, RAB1B, RACK1, RARRES1, RBM3, RBM39, RDH10, RNF187, ROMO1, RPL11, RPL12, RPL13, RPL13A, RPL18A, RPL21, RPL26, RPL27A, RPL28, RPL29, RPL3, RPL30, RPL34, RPL35, RPL36, RPL37, RPL37A, RPL41, RPL5, RPLP0, RPLP2, RPN2, RPS14, RPS15A, RPS18, RPS19, RPS27, RPS3A, RPS4X, RPS5, RPS7, RPS9, RSL24D1, RTN4, S100A10, S100A11, SAT1, SCAND1, SCD, SCGB2A2, SEC31A, SELENOW, SERBP1, SERPINA3, SERPINA5, SERPINF1, SFRP2, SH3BGRL, SLC25A5, SNRPE, SNX3, SOD1, SOD2, SPARC, SPARCL1, SPCS1, SPINT2, SPNS1, SPPL2A, SPTSSA, SQLE, SREBF1, SSR4, STARD10, STAT1, SULF1, SURF4, SYAP1, TAX1BP1, TFF3, TGM2, THBS2, TIMP3, TMA7, TMED10, TMED2, TMED3, TMEM147, TMOD3, TMSB4X, TNC, TOR1AIP2, TP53I13, TP53INP2, TPM3, TPM4, TRAM1, UBC, UBE3A, UQCRQ, VAMP8, VAPB, VASP, VCAN, VIM, VPS28, WASF2, WDR26, WFDC2, WIPF1, XBP1, YIF1B, YWHAB, YWHAQ, YWHAZ, ZFP36, ZFP36L1

Column: 41467_2022_33182_MOESM4_ESM.xlsx-Fig4h_Layers2_common_dist_df-Unnamed_0
Genes (59): AGT, ANTXR1, AZGP1, B2M, BASP1, C3, CILP, COL12A1, COL1A1, COL1A2, COL3A1, COL5A1, COL5A2, COL6A3, COX6B1, CST3, CST4, CTHRC1, CTSD, CTSK, DCN, FN1, FXYD3, GPC3, HLA-DRA, HTRA1, IGFBP5, IGLL5, LOX, LUM, LY6E, MAFB, MMP11, PALLD, POSTN, PPP1R1B, PRRX1, PRSS23, RARRES1, RPL13, RPL28, RPL29, RPL41, SERPINA5, SFRP2, SOD2, SPARC, SPINT2, STARD10, SULF1, TFF3, TGM2, THBS2, TMSB4X, TNC, TP53INP2, VCAN, VIM, WFDC2

Column: 41467_2022_33182_MOESM4_ESM.xlsx-Fig4h_Layers2_scGCO_only_dist-Unnamed_0
Genes (143): ADGRG1, AGR3, ALKBH7, ANXA5, AP2S1, ARF1, ARPC1B, ARPC5, ATOSA, ATP5F1E, ATP5MJ, BZW1, C4A, CANX, CCN1, CD46, CD59, CD9, CDH1, CLPTM1, COPB2, COX6C, COX7C, CPD, CSDE1, CTNNA1, CTTN, CYB5A, DAZAP2, DDX5, DLGAP4, DUSP14, EEF1B2, EGLN2, EGR1, EIF1AX, ELOC, ENAH, EPCAM, EZR, F11R, FADS2, FKBP2, FNBP1L, FOXA1, GET3, GOLM1, GPR160, GPX1, GSPT1, GSTO1, H3-3B, HERPUD1, HINT1, HMGN1, HNRNPF, HNRNPK, HSP90B1, HSPD1, HSPE1, IFNGR1, ITGB1, ITM2B, JTB, KTN1, LEO1, LITAF, LMAN1, LPGAT1, MOB1A, MT2A, MUCL1, MYL12A, MZT2B, NACA, NAP1L1, NBPF14, NCKAP1, NCOA4, NDUFA10, NDUFS5, NFIA, NUFIP2, OAT, PFDN5, PGK1, PLK2, PPA1, PPDPF, PPIC, PRDX3, PTGES3, RAB11A, RBM3, RBM39, RNF187, RPL12, RPL26, RPL34, RPL37, RPL5, RPS15A, RPS3A, RPS7, RSL24D1, S100A11, SEC31A, SELENOW, SERBP1, SERPINA3, SERPINF1, SLC25A5, SNRPE, SNX3, SOD1, SPARCL1, SPCS1, SPPL2A, SPTSSA, SREBF1, SURF4, TMA7, TMED10, TMED2, TMED3, TMEM147, TOR1AIP2, TPM3, TRAM1, UBC, UBE3A, UQCRQ, VAMP8, VAPB, VASP, VPS28, WASF2, WDR26, WIPF1, YWHAB, YWHAQ, ZFP36, ZFP36L1

Column: 41467_2022_33182_MOESM4_ESM.xlsx-Fig4h_Layers2_spark_only_dist-Unnamed_0
Genes (103): ADAM12, ADAM15, ADIRF, ALDOA, APOE, ATP5F1B, BAMBI, BSG, C16orf89, C1R, C4B, CCDC152, CD55, CD63, CD81, CIRBP, CISD3, COL16A1, CRABP2, CXCL10, CYBA, EIF4G1, ELOB, ELOF1, ERGIC3, EVA1B, FABP5, FAM177B, FBLN2, FSTL1, GAPDH, GJB2, GLIS2, GNAI2, GPAA1, GSS, GSTM3, H3-3A, HADH, HLA-A, HLA-DPA1, HLA-DPB1, HPX, IGFBP2, ITGA11, KRT14, KRT17, LGMN, LMNA, LRP1, MAPK3, METRN, MFAP2, MGST1, MGST3, MT1X, MXRA5, MYH11, MYL9, MYO1C, NDUFA11, NDUFA13, NDUFB10, NHERF1, NIPAL2, ORMDL3, PAPSS2, PDPN, PIGT, PITX1, PODXL2, PRDX2, PRRC2A, PRSS8, PSMD8, RAMP1, RGS1, RPL10, RPL19, RPLP1, RPS11, RPS15, RPS3, S100A14, SEC23A, SELENOM, SELENOT, SERF2, SGTA, SLC38A2, SMG7, SPDEF, SPPL2B, TAGLN2, TECR, TGFB1, TIMP2, TMEM123, TMEM135, TPI1, TUBA1B, VWF, ZG16B

Column: 41467_2022_33182_MOESM4_ESM.xlsx-Fig4h_Layers2_SpatialDE_only-Unnamed_0
Genes (22): ACTL8, CXCL13, CXCL9, EEF1A2, ETV7, GHRH, GPIHBP1, HMGCS2, HPS3, IL12RB1, IL21R, KLHL15, MMP10, PAQR8, PI15, PNMT, SLC16A6, SLX4, SMYD1, TFF1, WDR5B, ZNF880
